Source: Rummagene, which extracts columns of genes from supplementary tables. Genes are given as human symbols even where the study used another organism, and not in the table's order.

Genes (1966): IFIT3 PRKD2 KDM5C PDGFD MT1H ITGB3 PHPT1 DYNC1LI2 GALNT2 PSMB5 SAMHD1 CORO1A BBX PDE4D RAB1A SIGIRR SRSF7 RPL35A CAMK2D ADAM10 MBTPS1 FCN1 ABHD12 CAMP TIAM1 MRPL43 DHX40 GNAO1 MLLT3 HLA-DQB1 XAF1 TSPYL4 PPFIA1 TIGD7 TWF2 EOMES RHOBTB1 CBX4 C1QA MAD1L1 HACD2 EPB41L3 SEPHS2 FYN SLC31A2 SRRM1 ANK1 HPRT1 GPR18 PIAS1 DNASE1L3 MRPL57 LYL1 RANBP2 MTRF1L ANAPC16 RGS10 ITK LUC7L3 EIF3L GSTM3 S100A9 RNF19B RPL15 GRTP1 MBNL2 NTAN1 CLK1 SLC8A1 SINHCAF PDE5A HNRNPR KCNMA1 FNBP1 MAP2K1 NRGN PPP3CA MAP3K7 SF3B1 PRCP CCNL1 SCO2 SMCO4 RABEP2 IMPDH2 RBBP6 IL2RG EVI2A THBS1 CAPG DEF6 NIBAN1 API5 ASPH ZMYM2 SPIB MXI1 PRKX AASDHPPT LTA4H ZAP70 RC3H2 PITPNA SLC15A2 RAC2 RPS4X ARG2 TBC1D2 CNBP CPD SERTAD3 PLEKHO1 SERINC3 HNRNPH3 TWIST2 RAB40B GPD1L FDX1 S100A8 CHMP1B NEXN GSN KCTD14 BHLHE40 ARRB2 MBP OSTF1 LCK RBM17 CCDC6 SOCS1 ST6GAL1 HDDC2 PTTG1 ARHGAP4 MS4A4A HPCAL1 AP2B1 CMAS MTA1 PARP11 ILF2 MSRA CACNA1A PRKAR1A PLCB1 CD28 ARMCX2 ALOX5 CAMK1D ATP2A2 MED23 QKI CADM2 MED30 RASGRP2 PPTC7 ANKH NCOA4 CHMP5 GCH1 AFF4 S100P ARRDC3 ESF1 CWC27 SLC15A4 RAB4A STK4 PTGS2 KLC1 LPIN3 SLC16A6 HNRNPD BCL11A CCDC186 LILRA2 STON2 CPNE8 MAP3K7CL CSTA ERG GAB1 ETS1 ARNT CD74 CDC42SE1 PIK3CG TOX POLE4 LSM2 TAL1 LRTM1 PLEKHF2 CHSY1 TUB ANXA4 LTN1 NUP155 FHIP2A NGDN FOXO1 CXCL3 TXN CD3G GAPDH ARHGAP18 HMGB1 SAP30 GABPB2 ASNS WIPF1 EML4 CEBPA FBXO8 CPVL TMEM243 SUPT4H1 PURA POLR2E UBE3C PFN2 TSPAN3 CCNT2 ARID1B TUBB1 PURB ATG2B TUSC3 SCN1B RUBCNL PRIM1 HNRNPM PLIN2 C5AR1 KHDRBS1 APOD ACAP1 P2RY12 WASF3 LTAP1 TESPA1 SNIP1 RSRP1 PBXIP1 TOMM7 SMIM3 DNAJC9 ZNF614 KCTD20 SFTPB MIDEAS CDC14B TSC22D3 H2BC12 ZC3H7A ZNF555 KPNA3 POMP SDCCAG8 CASP12 MTHFD2 PRKAA1 RBMS3 USP33 AK2 LDB2 YWHAQ SMOX LAIR1 CEP295 EZH2 RRM2 PLEK MGAT4A DDX42 FKBP4 STX12 RBMS1 HDGFL1 SURF4 SRPK2 CYB5R4 PSMA1 PSTK LDLR PTCD2 NDUFAF7 SRP72 EXOSC9 STX16 AASDH SRSF10 SVIL CLIP1 CCL5 RPL26L1 RASSF5 ITCH TBCB TSN YPEL3 BCL2A1 CYBB HSPA1A GSTT1 BTG3 NAGA PSME4 APEH AKIRIN2 F13A1 SPRR4 UHMK1 IRF7 STOM CMYA5 HIPK3 ACIN1 ZNRF1 MAFB RBM22 LIPT1 PRRC2C PANX1 VAMP3 TULP4 SAE1 SLC38A2 RPS6KB1 ATRAID CTSS ATP1B1 ATF1 GP5 RPS3A NAP1L1 ATP8B2 IK RSL24D1 ITPR1 TLR8 FKBP1B DDX6 IL24 LIMS1 PNISR IFFO1 HNRNPF RELCH RB1CC1 PPP1R16B G2E3 NDUFC2 SEC61B BMP2K SCAMP1 MED17 PPIA MACF1 AAMDC CTDSPL2 PHF3 CEP350 RWDD3 RPL13A OTUD1 NOM1 IRAK2 SREK1 IRF9 USP1 GJA1 CFL2 RBM39 AIP NSFL1C ACACB ARHGAP21 CHST11 RAB27B LEF1 C9orf78 CMTM6 MYO5A OGA SNRNP70 TM2D2 MAN2B1 TNFSF13 SAXO6 ZNF639 WAC STAM LANCL1 RAB8B IFT52 KLHL28 PRKAR2B PXN TIMM17A RNF146 RPL38 PPP2R5C AP1S2 TMEM131L PEX16 GLCCI1 SLC7A8 MAP4K1 RPS3 METTL3 TUT7 RPS6 BMAL1 MAPKAP1 PRKCI CDC50A RBM15 DKC1 PGD PTDSS1 RAB3GAP2 PRP4K EVL OLFM1 KBTBD8 MRPL18 TXNIP ARF5 TMBIM4 CD163 ITGB5 NFIL3 CDK7 THRB EIF5A POLR1H DORIP1 PLCB3 PRPS1 TRIM13 TYROBP HSD17B8 SMARCE1 ABHD2 OCIAD1 AKT3 ITGA2B ATAD1 HSPA4 MALSU1 HLA-DMA TAB2 SARNP HK3 CTTN RPL4 RET ITGB1 BEX4 IRS2 NET1 VPS35 ARHGEF18 IKZF1 RALB DAPP1 USP12 HIPK2 RAB2A CYB5A UFL1 SNX8 NPM1 PRLR MT1F NFE2 BRK1 HINT2 KLF12 SUCLG1 CIRBP TAGAP RPS4Y1 PLA2G7 SLC66A3 CDS2 CDKN1B MORF4L1 UBE2D3 VEZF1 ANKRD6 RCOR3 SOCS3 SPINT2 RECQL KDM4C DYNLRB2 SAR1B MYL9 STRN SOCS2 RTRAF PITPNC1 HS2ST1 PWP1 RBM25 YWHAZ BZW1 CXCR4 GABARAPL1 ARF3 HLA-DPA1 NR4A3 TLR1 SEC31A PML FCGR1A CD19 ZMYM3 UGP2 HNRNPDL UBASH3A SUZ12 PHACTR2 EEF1A1 PRIM2 SLC30A1 TWF1 ZBTB43 AGA FGFR1OP2 SERPINB1 TSC22D1 STK26 RORA HS3ST2 IFT88 ABCG2 RAPGEF1 PRKAG1 ABHD5 HNRNPA1 AREG DDX18 M6PR ACADSB RIOX2 LAT2 SCP2 PLTP EGR3 WDFY4 SYNGR2 PHF10 CCR1 SFPQ IL11RA PLXNC1 FHOD1 TRPV2 SAMSN1 TRIM14 FCRLA PKIB LRIG1 HLA-F SMC2 ELOVL7 FPR3 RALY IL1B KLHL14 SCAF8 FAM3C HIRA TANK CCNH FOS CAT GDE1 MCL1 WDR33 LDHA SLC2A14 ARL5A ADM TACC1 TNFAIP6 KPNA1 PTPRC BHLHE41 DNAJB9 DDI2 H4C3 MED21 PPP2R5E VDAC1 GSKIP SLC35A1 HLA-DOA CD93 MKLN1 CUL3 USP6NL ZNF430 ADRB1 CDC42 CCM2 EGF CREG1 SSU72 SNN EXOC4 CLDN5 MTCP1 LY96 RPRD1A DUSP3 STK17B ADAMDEC1 ERAP2 MASP2 THOC7 HLA-DRA MS4A1 PDK1 USP16 FNBP4 CTSK TOR1AIP1 ELOC LILRA4 CNOT6L CRYGD OLA1 DOCK11 LRCH4 ZBTB16 SLC2A5 OARD1 GUCY1A1 RGCC RBBP4 RGS2 EID1 PSMF1 WDR11 CASP1 RUFY3 MEF2A DAZAP2 GUK1 IRAG2 MDM4 PIM1 IKBIP WASF2 SHTN1 HLA-DQA1 DPP4 SUGP2 DCLRE1B SKI ZNF207 ZBTB21 ADD3 AKR1A1 ZNF507 RIGI ITGA2 GUCY1B1 FUS KBTBD4 ME2 SDAD1 KIF5B HAPSTR1 FUBP1 WDFY2 CCL8 SELENOH SULF2 PLCG2 MCTP1 CCNB2 LTF RFX3 VPS13B TNFSF13B F5 CDCA7 MYOZ2 KRT20 HSPA9 TGFB1 EAF2 CAD PLOD3 SLC25A3 ALDOA ZNF384 NPL TMED2 CCR2 BLCAP CRTAP PCLAF SETD7 CLIC4 HSPB6 TCP1 KLHL24 APRT IDO1 SLC38A6 MED6 G3BP2 LUC7L FCRL3 MAP3K1 GATA3 MRPL20 ITPK1 RASGRP1 SORL1 TRIB1 TSPAN13 MICB TAF2 TMEM14B USP21 PDE6D GCNT3 SCML4 PECAM1 IFT57 CCNL2 THUMPD2 ELOVL5 PRF1 POLD3 BTG2 ARHGAP24 UBE2J1 ATP6V0E1 PDS5B ATF7IP2 CAB39 SLC25A5 VPS54 MSI2 LAMP1 PPP1R3D KLF13 MEF2C AIMP1 KIR2DL3 NASP MYC BTN2A1 LRRFIP2 SPN ZNF256 CARD6 PAXBP1 LTBP1 ETV3 CDV3 GP9 FCGR3A BMP7 BPGM HSD17B12 TRAM1 ZDHHC18 RBM5 PTPN4 SAMD9 GNG11 VCAN FBXL14 FBXO34 MAPK6 CTSB KMO RAN TIMP2 RPL37A PCNP CREBZF COQ2 ALDH9A1 CCDC50 SRSF6 RASGEF1A HLA-DPB1 ARID5B DYNLT3 GLIPR2 SMAD7 CBX7 PDSS1 ZFP30 SLA2 USO1 SELL GZMB LCORL AMT NDUFB9 PEX1 CCDC88A BCLAF1 MEX3C DHX30 GTF2E2 ZNF618 CCNG2 GM2A PRDM2 ATP6V1B2 IFIT2 RAPGEF6 TXNDC9 IL18RAP CD24 JMY FRMD4B PTGER3 BAZ2B SLC25A4 CYSLTR1 PTPRO UBE2T CENPC TREML1 GMFB ATP1B3 CA13 ITGAM DST PIK3CB PLEKHA1 MCM6 BCL2L11 MVP EIF5 CD47 ULK2 DDIT4 EIF4A2 FCGR2A PCCA MINK1 CAPRIN1 PAPOLA ADK BANK1 DYRK2 GMNN SSR2 FBXO5 TSPYL5 UBE2L3 CD38 LTB GLE1 BCR TP53BP1 PDCD4 CDK12 ILKAP RPS7 HTATIP2 ZBTB20 RPS6KA2 NCBP1 PTPN13 RGS1 TYMS CSNK2A1 UBE2S LINS1 HBA2 FGD2 SCAP GNG2 MRPL2 FKBP1A MX1 KCNJ2 FOXO3 DIMT1 CDK6 PDE7A CHD1L FKBP5 SECISBP2 MYOF LAMP2 SCG5 RSAD2 CDKN3 ZMYND11 DHRS9 H1-2 CCNY SSPN ABTB3 KLF10 P2RX5 PCMT1 HBG1 WARS1 RPS6KA5 MATK HNRNPU PTPN22 TIA1 MRTFB RIC1 ARIH1 HMGB2 ERO1A IL18BP ISCA1 MT1X ARL6IP1 WIF1 MMRN1 HIPK1 JAML BRD1 NEDD4L ATP6V1C1 TBXA2R PTBP3 VSIR IRF2BP2 ABLIM3 EGR2 XRN2 USP3 ZNF831 EWSR1 RASGRF2 SERBP1 NEGR1 TOB1 KLF2 TSPAN2 KLHL11 EPOR VPS13A ALOX5AP ZNF12 ACP3 UBR5 SCML2 TRD CD37 PSIP1 PAQR5 SMARCC1 MYLIP PHTF1 IRAK1BP1 PTP4A1 CMTM3 CXXC5 CYTIP RAB31 THAP4 GINM1 EIF3H JUNB WDR1 TNFRSF25 AGO4 MAN1A1 TLN1 KAT6B MFHAS1 LYRM2 RPLP0 THBD NAV1 ADRA2A SPTLC2 ALOX12 BTLA HCAR3 CD55 GHITM S100A12 CCND2 BEX2 FXYD3 OSER1 SOD2 RBM8A TUBA1A HNRNPA3 RABAC1 TLE1 SRRM2 SNX4 MAX MAGOH DIP2C RXYLT1 TES SMN1 BCAP29 AP3B1 TMX1 ASRGL1 ANKRD10 ZNF548 MTPN SASH1 SEPTIN7 SMC3 MPC1 SEC24A DHX9 SNRNP27 DGAT2 ZNF300 ADSL VAV3 GAL GRK3 PRKACB ABCC5 STRBP MBNL1 PEA15 RBMX SLC35B4 EXOC5 SNRPA1 LIN7C TBCE SCHIP1 ASB8 PPP1R12A PPM1E FOXP1 LTBR PNN ITGB2 ITGAD PRTFDC1 MAPK1 ELL2 RPL36 LDLRAP1 H3C10 RASA2 COXFA4L3 TTC3 ALAS2 ZNF395 KLHL5 FYB1 CCL3 N4BP2L1 OXA1L CYRIB INSR KPNA2 NR4A2 MRFAP1L1 SLC11A1 ZNF32 RHOA EIF2B5 ATRX SH3BP5 CASP8 TIPARP ANKHD1 ENO2 RALGAPA1 IL6 PUS1 NSD2 HERPUD1 CMTM5 DDX3X DDX46 CR1 LGALSL NKTR FHL2 PPP1R7 EPAS1 RARS2 SBF2 PSMD10 PKIG PABPN1 PELI1 RNASEL ZNF394 C14orf119 RCAN3 ZBTB44 CCND1 CYSTM1 SLC24A3 ACTR2 FPR1 TOMM20 PABPC4 ACLY CSF2RB CCT7 AMOTL2 ARPC5L CFLAR PICALM CHCHD4 CASP4 KBTBD2 SPOCK2 PHC3 ATP6V1G1 KDM2B DLG1 TSLIG1 IGF2R GADD45B ACTB FPR2 SETBP1 EPS8 SPEN KIAA0040 SF1 RNF144B OGT LY86 STARD3NL PTPN12 CARF RAB11A CPNE2 ASXL2 TUBGCP5 ANAPC5 POLK COX5B CFAP298 CDC42BPA TNFRSF21 ZDHHC11 JUN MPP1 MED13 SLC18A2 STN1 ZBTB1 CYFIP1 IGL TAX1BP1 GNAS ABCF2 PTEN ANK3 PARVB CD44 GOLPH3 ILF3 FCMR DNPEP LAPTM4B PDLIM5 MYLK PIP5K1B CTSL MPRIP NCK2 CLEC1B TACC2 HNRNPH1 IL2RB ARHGDIB SIRPB2 TCEAL9 MEMO1 MAPKAPK2 CD300A HLA-DOB STK38L LIMA1 ARHGAP9 WASL MIB1 APPBP2 GADD45A HELQ GP1BA GOLGA7 REL SNX5 STMN3 MTCH2 PHF1 POLR1C EIF2S3 SLC44A1 AKAP13 PRDM15 PXK SQOR ATXN1 CUL4B SRSF11 KLRB1 DMD HNRNPA0 METTL9 PSTPIP2 ARL2BP IFI44L SESN1 G0S2 ADA2 LY75 ACAT1 SESN3 GTF3A CCAR1 TMEM165 PTPN1 ITGA6 ATP2B1 SON RNH1 RASA1 HHEX AHCYL1 SCOC SSR1 CRISP3 TLK1 HLA-DRB3 ATP5IF1 AQP3 PGK1 H4C8 LAMTOR3 SPAG16 OAS1 ST8SIA4 HSD17B11 GPR171 TRMT1L ATP2B4 COX16 TTC14 HIC2 ITGB7 RFC3 MKI67 RAB5A STAG2 HDGFL3 MEF2D PFKFB3 MSRB1 S100A2 ZNF26 NFATC3 PARVG MYEOV TSPAN14 FCGRT TNFAIP3 MRAS STAG1 TRARG1 CCT6A ATP5F1A HSF2 SERP1 USP25 ACAD9 ARID4A GATM SOAT1 LST1 IL1RN ZNF177 DLK1 BBLN APPL2 APP TAF8 SP1 RAP2A MATR3 ITPKB PIK3R1 AZI2 EMG1 EPS15 USP44 ANP32E EBF1 FOXN3 STAMBPL1 ZBTB10 RFX5 ARHGAP6 DUSP1 NEDD9 ATG5 TOGARAM1 UTY THOC5 SELENOP LRRN3 USP47 SGK1 ZNF182 HYI GNS CDC42EP3 HMGN3 MACROH2A1 MRPS25 HMGCR SNRNP200 NRROS CELF2 KCTD12 PIGC STXBP5 HNRNPC CDC5L IFRD1 OSBPL10 RER1 WASHC4 HPSE PPIL3 CLEC7A JAK2 ARL5B TLE4 HOOK3 AIM2 SET FAIM ZMYM5 MTPAP RPL3 ATP5ME CADM1 CHD2 PDHB MS4A6A DPP3 PAFAH1B2 BLVRB BAG1 MEIS1 CTH ZNF512 IQCB1 GOLGA5 KIF2A PNOC UHRF2 ZBTB32 REV1 SNF8 MBD4 CCND3 ITM2A FBXL4 ZXDA GSK3B ZNF292 LGALS3BP TLR2 SUCNR1 SLC39A10 N4BP2L2 C1orf52 NAA15 CYP2R1 RAB6B KLF6 DDX20 RHOB EVA1C BABAM1 RGL1 EIF4G3 PJA2 SMAD4 PDS5A GP1BB LARP4B ABCC1 HK1 DNM3 NAAA PCSK6 CPEB4 SAT1 GLUL PDE4B GTF2E1 RHOC HDAC4 MAPRE1 HNRNPL DPH5 ITSN1 DDX54 FCHSD2 EFCAB14 AGTRAP IRF2BPL CAND1 ARMC8 ZNF532 NOAZFP CLNS1A SRSF1 RSU1 DNAJB6 MARCKS HOOK1 UBE2H CLEC4G GALNT1 SNAP23 SSBP2 PRKD3 PPM1A NSMAF DBNL MAF HYPK RPA3 SYPL1 CUL2 EIF3E CNOT2 CHD8 CLINT1 SWAP70 THAP12 ANTXR2 SGO2 FCER1A OSBPL8 TCF4 STAT1 CAMKK2 BTBD3 TUBB CAPNS2 TRIP11 ERLIN2 RNASE2 BET1 PRKDC TLR10 PRXL2C TMPO AP4S1 DPH3 ZNF22 CALD1 SMNDC1 LIG1 TCF7L2 APEX1 RPL22 BTAF1 SERPINI1 MRPL51 EIF2B4 ASH1L CBFB STK39 SEC61A2 VMP1 GMPR PRKCH DNAJA1 RNF34 OAS3 HSD17B10 SMARCA4 SOX4 TPP2 POU2AF1 YWHAG CD84 UBE2B JAK1 ORC2 TPM2 KIF3B ADA H2AX RIN2 SETD2 SLC25A37 HLA-DMB THAP11 TAF1 IL15 AEBP2 GFPT1 ATM MYCT1 GLIPR1 DCAF12 CD14 NIPBL NLK UBE2D2 HARS1 CNOT8 EXOSC1 IFNGR2 PTCH1 PAK2 CD48 NCK1 GRK4 CTNNB1 IDH1 MTF2 COMMD4 GCLC MUC19 TTC17 RAI1 TFEC TNFSF10 NCOA3 ETFB ZCCHC14 REV3L CMTR1 HDAC9 DGCR2 UQCR11 NCAM1 GSPT1 KMT2E ZNRF2 CANX ANAPC2 GGA2 KRT10 RPA1 BAX NFKBIZ GLA IRF1 EIF2AK2 FBXW11 HMGN1 KMT2A CBFA2T3 PRKCB BNIP3 STK3 UBE2D1 HERC1 FECH ACAA2 SPHK1 CLIC2 ANGPT1 MAP1S XPNPEP1 CPEB3 EPSTI1 YBX1 RFC4 TNFRSF1B MALT1 PLGRKT MFN2 USP34 MAP4K4 ZNF148 RAD23B AP5M1 DOCK4 EGR1 RRAS2 RAB18 ZNF281 CA1 TSHZ1 VAV2 RSF1 FRG1 NAMPT SAP18 NME7 RNF6 ADAM23 NPRL2 RAB27A PIK3CA ESAM SIGLEC11 BCAS2 POLR3E UBL3 EXOSC3 HDAC1 ING3 CYTH1 BAMBI ALDH2 LGTN INPP5A CST6 SOX5 FIP1L1 NR2C2 NAPA FEM1B ATP6V1A PRDX5 RBBP8 SLC7A7 STK35 TRIM5 CWF19L2 HES1 RIPOR2 SATB1 FBXO38 DIRAS2 MINDY3 HINT1 PRRG4 PADI2 SDCBP ABCE1 MAFF ANKRD22 MCM9 PAM NUCKS1 SLC30A7 SYNCRIP UBE2C CD247 RNF126 STK38 F2RL1 PPP2R3C BICD2 AHNAK TOX2 DUSP6 CSRNP1 LGALS8 GIMAP1 ENSA SRGAP2 MEA1 MAPK14 BCL11B TBC1D8 SEC14L1 SLC16A3 CCT4 AGPS EPC2 UBXN4 TLR4 SMR3B HLTF TRAF5 ZDHHC3 MLH3 C3AR1 ICAM2 DCTPP1 AHCTF1 ZEB1 PTBP2 LACTB IL7R ENO1 FEZ2 IDH3B RAB9A MAML2 WTAP IQGAP2 CD79A CD274 RDH11 WBP11 CSTF3 CEP85L UBE2G2 IGF2BP2 FLI1 C6orf136 SLC11A2 VGLL4 ETV6 RETN DGKA TRAFD1 EIF3A DOCK10 SERPINB10 HADH TXNL4A YTHDC1 LRIG2 WSB1 UBE2N ATF7 SLC38A1 ATP5MC2 TDG NDC80 VCL GATA2 NUP50 RDH12 SNCA U2SURP MTFR2 AXIN2 ECHDC1 MYL4 LAPTM5 AKAP9 CAMK2G DHFR GPR183 RUVBL1 EEF2 CNOT9 GGCT ATR CYLD CREB1 KRTCAP2 CLEC2D P2RY10 ZNF280D SNRK FBXO9 LAG3 NCOR1 NSMCE4A TPM4 RALGPS2 KLF4 USP48 TOP2A ARL4C GPR108 SYTL2 MIPEP PLEKHG1 RGS18 BEX1 SLAMF9 GRPEL1 ATOSB PRMT1 GPR27 AKR7A2 ZDHHC13 HPS3 SUCLG2 BCL7A VPS13C TPD52 APLP2 HIF1A RHAG NOL4L SMARCA2 RPS10 PIP4P1 PDZD8 MAN2A1 TMC6 HMOX1 BECN1 CKAP5 H2AC8 NR1D2 POLR2B EIF4B MLXIP MAP3K2 SKIC2 SNRPN ATP2C1 RPL5 RPL10 NFYC TARDBP ANKRD12 RSBN1 PLSCR1 MITF WNK1 DEGS1 NCF4 PHF11 PF4V1 RANBP1 CBLB NBEA ADD1 CDK8 TRA2B SETDB2 CD1C CDK13 NOD2 C1GALT1 PLCL2 ARF1 PTX3 MAP2K4 SNX25 FGL2 THRAP3 CALM1 HERC5 SEPTIN2 NAPRT LITAF CAVIN2 ZCCHC2 NOCT ZNF75D ATF3 PYCARD RPL8 AMMECR1 PSMD13 RPS2 JUND ZNF318 KLHL36 XPO1 PHKB PPP4R3A TRIM26 SAMD4A DNAJA2 PF4 ATP6V1D SELP CKAP4 DLGAP5 STAP1 PAFAH1B1 ACBD3 GAS2L1 GRN SERPINE1 ARHGAP1 DTYMK H2BC21 ARHGEF12 PRDX6 GZMM ALDH7A1 ACSL1 ZNF184 MT2A RPL12 CD99 RTN1 CX3CR1 MPHOSPH8 RPL7A CENPU FBXO33 FANCD2 DUSP2 FRYL LPL SS18 SENP7 GLO1 TMED5 TNPO3 RPL18A MT1E NOP53 ANXA3 RNF114 TFPI ACTL6A LHFPL2 SNRPB CD79B CCNI PPP3CC NF1 RAD21 NEDD8 SUDS3 PDZRN3 CALU PGM2 DYSF PCF11 FOSL2 CKLF SERPINB8 GRK2 PGBD3 BACH2 KLRD1 IRX3 MED13L HSBP1 PTGS1 H3-3B MYNN TAF3 EZR ECSIT JAZF1 AMY2B TNIK LSM14A RNF144A LRRFIP1 POU2F2 OSGIN2 PRXL2A AGO2 SLC7A1 SERTAD2 CD8B ALCAM ETFA IRF2 CDC7 NXT2
Column: 1743-422X-6-20-S5.xls-virm_blood_notliver_re-Unnamed_1
Caption: and in blood for the virulently-infected monkeys (Figure 1; Additional Files 2, 3, 4, **5**)  Additional File 5Lists genes from the Venn diagram of Figure 1 in the form of 3136 probe sets. "Vir" means they were expressed in the viremic stage (day 4–7) in blood, but not in liver  Click here for file

Genes (411): INSIG1 EIF3I CPEB4 PAIP2 PSME2 PURB RBM4 RIGI SCML1 RHEB GPRASP2 ACVR1 PNN RBBP4 CALR RNF130 PI4K2B AP2M1 FTH1 TM9SF3 IMPA2 MGAT4B MOCOS CTSC VEGFA RIDA GATM PRPF40A ELP1 TIA1 BCL2L2 DENND4A TUBA1B ST6GAL1 KLF3 LUC7L THYN1 HAPSTR1 AMD1 PDIA6 CEBPA MRPS30 CDK4 ZMAT1 ZNF777 CALCOCO2 DDX39A TIPRL STRBP JAG1 OAZ2 NPC2 SF3B6 ANAPC5 BBX DCTN6 TBCE MATR3 RAN PTGR3 PARP2 TMED2 TLK1 HNRNPH2 SAR1B RREB1 ERGIC3 KLF9 GNB2 IFITM2 CD36 WDR83OS CD164 TCP1 LAMP1 ORM1 SMIM19 ZFYVE21 TIMM17A RAB1A PNPT1 ATOSA ARHGAP21 IFITM3 PPP1CA EED ADIPOR1 OSBPL11 TMEM50B SNX5 CITED2 CLU USP16 ARID4A MOB4 HSPA8 IGFBP4 MYLK KLF6 HSD17B6 USP15 LTA4H PAPOLA PPHLN1 SHMT2 MLLT10 CCNT2 EXOSC8 ARF1 TLE5 SF3B5 PTK2 OSBPL1A TLE1 PPA2 ARRDC3 YTHDC1 HNRNPA2B1 AKAP11 CHURC1 PIK3R1 TKT SLC25A37 AFF4 METTL18 IL13RA1 TRA2A CST3 HACD3 SEC24B CEP350 USP48 SLC35A3 EXT1 TUBA1C DSTN TNS3 TOB2 TUBA4A POR UBE2G1 ISCU C6orf62 RSRP1 DUSP6 SGMS2 GGH PRDX4 PMS1 RSL24D1 IRF2BP2 TUBB4B UHMK1 DNAJB9 PSMD6 CLCN5 SEC62 DHX36 HP1BP3 SLC5A3 TMEM50A TOMM70 GSTT1 GFM2 CEBPZ METTL3 DERL1 CRIPT CD47 SUMO1 NCK1 SMIM7 NONO SRSF4 TRIM25 SRPK2 PCGF5 SSB IFT88 APC CNOT7 TPST2 ACTN1 USO1 BIRC2 YWHAZ SMC3 SSBP1 PRKAB2 PFN1 BUB3 HSPD1 IL7 EEF1E1 EIF5 ATP6V1A EIF3M PDCD4 BMPR2 CCR1 LAP3 KLF13 IFIH1 FOLR1 ITGB1 PTGR1 SKIC8 SELENOT SUB1 SETD2 POLR2K RNF11 RNF139 ITFG1 RHOA NUPR1 IMP3 AHCYL1 PRP4K ALDH6A1 SPTBN1 HSPA13 SLC40A1 WAPL P4HB IPO5 UGCG HSP90AB1 SYPL1 C12orf57 GLUL PTMA ALKBH5 TRMT5 DPP4 PJA2 CD9 SRSF1 FAH LYSET KDELR2 XPO1 ABCG2 CHPT1 FDX1 MAT2B HMGN2 NFU1 AHCY FBXO21 CCDC66 AIDA PIGF RAB9A TOB1 CKS1B MACO1 HLA-B SFPQ NPM1 DDT APPBP2 MTMR6 LSM4 ITCH NAE1 MOV10 PLPP5 PLAAT3 TRAM1 BCLAF1 CD14 ZBTB38 SUCLG2 ECI2 GRHPR CRIM1 PXYLP1 CCNDBP1 USP47 BMAL1 TSC22D3 NAP1L1 ERRFI1 CDC37L1 SCYL2 MGST3 HYI CD99 DDX17 FXR1 PSMD11 ELF2 ATP6AP2 ERLEC1 HNRNPA0 HNRNPC MRPL13 MARCKS GNS MAT2A PON2 HERC4 SRP72 TRAPPC4 RHOBTB3 CSE1L MBD6 PSMB3 MAP4K3 POLR2E GPX1 WAC HMGB1 CNPY2 HSP90B1 CLCN3 HGD PIGY CALD1 FCHO2 NCKAP1 ADK CACYBP PPP6R3 SEC63 YIPF5 TASOR2 NAGK TCAIM RAB4A RPS2 ADSL PSAP COMMD6 OCIAD1 HIBADH SEC11A PDLIM5 TARDBP TRAPPC3 TPM1 GLT8D1 USF3 VEZT ZBTB20 HNRNPK CSNK2A1 UBE2E3 ARMCX5 FNDC3B TCEAL8 IPO7 VAMP3 SETDB2 EIF4B CTSB RPRD1B PFDN5 TMED10 SPAG9 IAH1 PTGER3 MSMO1 PPP2R5C H2AZ1 LARP4 EDF1 JAK1 NENF STAT2 SFT2D1 NAA15 ALDH1A1 ISCA1 QRSL1 KPNA4 TRA2B MANEA KLHDC3 VDAC3 PHACTR2 BRD7 ABCC10 IFI44 FH SPIN3 SET RYBP PPP1R15B BTG1 FBXO7 ST3GAL6 RWDD3 PTEN HNRNPDL ARHGAP12 RIOK3 ERGIC2 HERPUD2 BLVRA NUP93 CALM1 GRK5 ARHGEF28 PRKAR1A SCARB2 UBQLN1 MSANTD2 FAM3C NELFCD
Column: 1743-422X-6-20-S3.xls-pre_liver_re-Unnamed_2
Caption: in liver and in blood for the virulently-infected monkeys (Figure 1; Additional Files 2, **3**)  Additional File 3Lists genes from the Venn diagram of Figure 1in the form of 500 probe sets. "Pre" means they were expressed in the pre-viremic stage (day 1–3) in both blood and liver  Click here for file

Genes (1347): RPS23 CDC27 COX5A EDEM3 SET RANBP10 PSMD3 CHD9 TRIP12 LIPA CLCN5 KDM3A UBE2E3 HNRNPR AKR1C3 APCS SNRPD2 PZP SLC35C1 COX6B1 BLVRA KCTD3 DICER1 COL3A1 CDO1 N4BP2L1 TLK1 TST ATP6V1D ALDH8A1 ZNF622 ATP13A1 PTPN2 TIMP3 RASA1 MRPL46 PSMA5 HYAL2 KRT18 TDRD7 NONO USP16 ACSL5 PGCKA1 SGMS1 TLN2 LMBRD1 HNRNPH2 LCOR RPLP1 SLC39A14 USP15 SPEN CYP2C9 CDC42SE2 SLC41A2 NDUFS2 BUD31 PSMD4 MBNL1 AGFG1 LPIN2 GAPDH BCOR MLXIPL SF3B6 ARFRP1 NDFIP1 SMIM7 RPL23A AP3S1 BLOC1S6 FMO5 LAMTOR2 DNTTIP2 RTL8C GK CXCL2 CHCHD10 SPOP HCFC2 CLSTN3 SRRT TMEM126B MRPS33 ZCCHC10 SERPINA7 SNX3 TRIM38 CD53 ZNF277 C1S PPP4C ANXA2 SLC5A3 SLC17A1 COL6A3 AOX1 SNX7 OAZ2 ANG USP38 PTBP3 ATP5F1C FDPS GABARAP RPS27A PAIP2 SERPINA3 COTL1 HPN UBE2E1 ARIH2 NOC3L AKAP1 CSNK1G3 TAF10 RAC1 FAABTP BRI3 HAGHL SERBP1 STRAP IARS1 MOB4 TAGLN CYP3A43 C1R SNRPD1 UQCRQ RBM26 GSTO1 HERPUD2 APPBP2 ENPEP RAB3IP HNRNPH1 LAPTM5 EIF5B NAXE MED7 TMED6 APOL2 NUMA1 IL1R2 ANKIB1 LEAP2 BCCIP UBE2W XRCC1 PPP1R3E EIF4ENIF1 HLA-F PSMA7 MSH6 DNM1L DRG1 PSMD12 CSNK2A1 NR1I2 SPAST APOC1 NFE2L2 ACSL3 CNIH1 PPP6C TMEM123 BDP1 CORO6 STAT3 HSPA8 YWHAZ SERPINF1 TMEM147 ERBB3 SHROOM1 WDR26 CLTC DNMT1 PDIA3 ZDHHC5 GYS2 DCAF6 TBC1D9B ATP5PF RPL7L1 VIM UBB COX6A1 RPL17 APOC2 RMDN1 WIPI2 HMOX2 PTGR1 ACVR2A API5 CISD1 NOL7 GTF3C2 GRK1 SDC1 ATP7B EMC3 PLS3 SERPINE2 MOB1A COA7 NDUFA1 HMGN4 MYO1B ATP6V0E1 ZNF518A TCF12 CSNK2A2 MARF1 ENPP1 RBP5 ZNF207 IGFALS TMEM208 CDC37L1 HECA ARPC5 POMP CAPZB UBE2D3 NDUFB5 H2AZ1 TALDO1 NOP10 BRD7 ANP32E SPRED1 VDAC1 PUF60 IL1R1 CDK8 DNAJB4 TMEM106B UQCRC1 KMT2C ATP6V0D1 PSMD1 ITGB1 NDC1 CSRP1 MGAT3 ONECUT1 WSB1 TNPO1 SEL1L ARL1 CXADR RBP1 TTPA HIKESHI CDC16 CTNNAL1 SLC35A3 CCNG1 GPX1 NDUFB7 G6PC1 OLFML3 ARK2N CD47 OSBPL11 KIAA2013 DHRS3 RNF4 ST13 ANGEL1 SMARCA4 DHCR24 TRAPPC1 IAH1 ULK4 UBE4A ACACB HLF PQBP1 CTBP1 ITPRID2 LMAN2 CPS1 EFNA1 CAV1 NUCB2 RPS25 EXOC5 ABCC2 PBDC1 SCYL3 RPS24 PCBP2 PRKACB BTD HLA-C AIMP1 CD164 FDFT1 FBXO7 RPS29 TBL1XR1 DNAJC2 SHISA5 SLMAP SMURF2 PSMA2 MPEG1 COL18A1 MASP2 DARS1 CFHR2 ITPR2 LDAH H3-3B CETN3 UBE2B SMARCC1 CYP51A1 MBD2 IL6R TM4SF1 ZBTB34 PRPF8 FIBP CSTB PGM1 C6orf136 AUP1 JUND LEPR DNAJC19 SEC31A SON MRC2 PTGES3 TFG UBE3A C8G UXT CRLS1 FRA10AC1 KCNF1 MAT2A NFIB TXNL1 ERF VDAC3 JAG1 ANXA4 GTF3A SRP72 PPP1R1A ALDOB UFD1 IDH3A NADK2 DNAJC7 SIRPA RPS14 NDUFV3 ANXA7 NSFL1C PHF20 JOSD1 PLAA LSM7 TJP1 OSTM1 C1GALT1C1 CASK PPIC GK3 BMAL1 TIA1 ILRUN CFL2 FMC1 ZBTB35 TUBB4B XPO1 UBQLN1 ZNF777 FCGR2B PSAT1 MRPS18B ZNF12 KRR1 SLC25A20 AQR ALAD HPD NIPSNAP1 ASF1A MKNK2 CANX ERP44 ANKMY2 PRPF40A SFT2D1 GSE1 MACO1 COMMD1 SLC30A7 XRCC5 FAM120A COX7B RPS10 DDB2 KRT8 PTPN11 ITM2B RBX1 ACTN4 ALKBH5 CEP170 ERLIN1 ELF1 SLC38A4 TUBA3C MTMR4 SQLE SELENOS CAST CCT8 PFN1 KGD4 CHD1L ATXN10 DCUN1D5 IVD XDH FAF1 NECTIN3 RPL19 CXCL12 PRKAR1A CCAR1 MRPL1 PPP1R12A CPNE3 MSMO1 C5 KPNA4 DDRGK1 DR1 GRB14 EMC2 CACYBP METTL5 WDR1 PAIP1 FNTA TMED10 FABP1 VGLL4 REEP6 POLR2K PARP2 NMT1 PLEKHA3 IKBKB SUMO2 DCTN3 COPZ1 CLCN3 TMEM176B EPS15 USP48 DLD FBXL14 DCN ALG5 NACA SNX1 GPHN CNDP2 LZIC RAB7A HNRNPA2B1 FH TRABD PDCD10 RPS15A MASP1 MTM1 DGUOK RAB6A LRRC40 PBRM1 CRIPT MRPL47 SPCS3 EID1 COL1A1 TBPL1 RPL6 BAG6 MRPL32 ZNF148 TMEM50A RARRES2 TSC22D3 PKN2 CLP1 VPS28 SHLD2 MGST3 PERP SDHA TMEM25 MAP3K13 NEK7 RPS11 C1QBP RO60 FOLR1 TBX3 CYP3A7 FOXA2 ECI2 RFFL MTARC2 EFEMP1 SETD5 HINT1 PPP4R3A POLI WAPL SERPINC1 MRPL14 DDX54 FUT7 LIFR RHOBTB3 MPDZ TRMT5 C6orf62 SRSF1 MTIF2 SP3 ATAD2B MRPL34 UBE2K NDUFC1 CHST13 SOCS6 SLC11A2 PLAAT4 ITIH4 FGB GMFB FETUB IGFBP2 ELOB RUFY3 PPIB IDH3B SH2B3 DDX18 UTP18 IL7 CNN3 SUB1 CLPTM1 BIRC6 F5 KCNJ8 RBM12 RHOA UBA52 PI4K2A PLA1A MRPL27 PBX2 ABLIM2 ATXN7 ESYT2 RBPMS TANK PDCD6IP CAP1 NECTIN2 HMGCS1 FOXN2 SLC35F5 MED13L ZC3H7B SEC16B KAT2B PGLS NUPR1 RTN3 XRCC6 FBLIM1 C1D HSPA9 SERF2 BIRC2 FBXO11 CTNNB1 UBE2Q1 NR1H4 RARS1 CYP3A5 COPS6 TFRC HIBADH UBC DNA2 RPL18 RND3 SEZ6L2 SLC39A3 RETSAT C5orf34 DNAJA3 KPNB1 MAP2K7 HLA-E HIBCH HMGN2 APOE EIF3F GOT2 RNASET2 CSNK2B CALM2 PDHA1 SCOC PHC2 TFR2 HECTD1 LTV1 NRG1 BNIP3 URI1 PNISR TOR1AIP1 CTH LAMTOR5 CRP SUMO4 PTMA HSPA14 TSC1 RAB14 LIMD1 TMEM70 SEC11A USP19 SEMA6D USP4 PHOSPHO2 TLCD4 RPP40 SSC4D PPM1D FMO3 AFP TTR CSNK1D GNA12 PDGFRA YY1 NDUFA2 CRIM1 FTH1 WSB2 OSBPL8 BCAR3 ANKRD13B ACBD5 ABHD3 PTBP1 F11 VTN SDC2 ANAPC10 EPHX1 TPI1 NKTR TAF9 LSM6 DPP8 AMD1 PSMA1 AZIN1 BRD2 TSHZ2 NDUFA6 SCFD1 EIF2S2 DNAJC21 PSENEN PFKFB1 TUBB3 LYRM1 NEMF BAZ1A RPS3A UQCC1 PAPOLA CHCHD1 ARPC3 MSN RHOQ CIPC DNAJC10 MTDH HECTD2 PDIA5 PCBD1 MCL1 CARMIL3 STARD10 RPL41 TNPO2 ORC4 DOHH RPS6KB1 CPEB4 NAE1 STT3B TSPO ARFGEF2 CEBPZ MAT1A GLS2 PECR POR G3BP2 DCTN6 NMT2 AASDHPPT RPL7 ETV7 TNPO3 POLB KRCC1 DCAF5 ACTG1 PDIA4 ZNF789 IQCC AK2 GFM1 ZNF655 MBD6 ARPC2 MCAM PRP4K PRKAB2 TCEAL8 SYNCRIP HMG20A CCT5 CALM1 SRPRA COPB2 SLC33A1 NIPBL BANF1 MRPS10 PABPN1 LGALS1 ZZZ3 RAB28 NDUFS3 MAP1LC3B CYP2C8 PLOD2 DERL1 ATP5F1B APOC4 AHCYL1 TRIP4 BGN ACOT13 MGLL PRXL2A FNDC5 PPIG IL13RA1 ATP5F1E ZNF706 ARHGAP5 TDP2 CYP4F2 APOA2 NUP93 IL6ST JTB CDKN2C ZFP91 SEC22B PPP1R3C HSPB1 ACMSD ATG3 AKAP8L RB1 MEF2A SNX14 PPM1K ERP29 NNMT CD276 RIOK3 ADGRG6 RAB2A LRG1 CYP2E1 LIN37 BPNT2 ATP5MK TDO2 TUG1 CNOT1 OAZ1 U2SURP B2M TUBB PCGF5 HSD17B14 TRAPPC3 MRPL11 CSE1L HERC4 GNG5 HSD17B6 AIMP2 DDT RPL32 PIK3AP1 SGPL1 BAG3 COQ9 NINJ1 IMPA2 PPA2 CSK UBE2A CALR GTF2A2 KPNA3 GRSF1 IKBKG IMMT GPBP1 PPM1B PPP2R2A NIPSNAP2 CES2 SAA1 KCNT2 UBE2N TMSB10 CFDP1 FCER1G NSDHL SYNJ2BP PPARD KLKB1 CWC15 SIGLEC8 LCLAT1 ATP5MG CHMP2A GNAS RYBP HSP90AB1 TRA2A ACTA2 EIF4G2 CAT SAR1B ALB POLR3K CTR9 TAOK3 LRRFIP2 AP2B1 TRIM28 RPS19 NUP88 HLA-B IGFBP5 NMNAT3 CD46 LGALS3 MBNL2 IMP3 LAMTOR1 BTF3 PI16 HEXB TAF1D SEC62 ERH ORMDL2 GNB1 SERPINA1 WASHC3 PSMC1 ABHD14B WDR41 MICOS13 KMT2E GLT8D1 PSMC3 TUBA1B UBA1 DOLPP1 RPRD1A RBM25 PLPP1 DHX37 CNPY2 PHB1 EIF3J ROGDI SLC30A5 CCDC117 FYTTD1 MRPL15 TAPBP WLS APOA5 MRPL22 PGRMC1 SSR4 UBA5 SLC50A1 GNB2 APOB SURF1 SMAD2 OTUD4 PPP2CA TOMM70 ACOX2 TIMMDC1 RBP4 RAN AP2S1 MAP4K3 KPNA6 RPL29 CPOX DEPDC7 HOXA5 NFIA CHKA VPS26A SGMS2 GRN PCM1 PPP6R3 ANP32A TMCO1 RNF130 DPF2 ATP6V0B GANAB MAP3K1 CEBPD DPM3 PPP2CB RPL21 NOP56 RALA SNRPD3 FKBP11 FNDC3B C4BPB CACNA1I PHF6 TVP23B VEZT AHSA1 ALKBH8 ATG5 PAFAH1B1 BMPR2 PAN3 SPAG9 PPP4R1 STARD4 GFM2 DENND4B ATP1A1 TRIM27 ILK TRIM22 MFF TMEM39A TNRC6A LYZ TDRD3 KARS1 OXSM CHCHD2 ATP5MF HSP90B1 TASOR2 OCIAD2 EPHB4 CSNK1A1 EP300 ADIPOR1 AKIRIN1 FAH CDC42SE1 RHPN1 EPC1 RPS17 CHURC1 CPLX3 ZC3H15 NPC2 TRIM44 LYSET GRB2 PREB BHMT2 HADHA NR2F2 CLIC1 PPP2R5C BPTF GTPBP4 HPX AKR7A3 AQP9 VAMP8 TOM1L1 ISCU PARP1 TKT HACD1 ZFAND2A ARID1A TRAPPC4 AKR1C2 UBLCP1 SULT2A1 ZHX1 SALL1 AIFM1 RBBP6 SKP1 RAPGEF5 TENT5A SNX2 SRSF9 HSDL2 HIGD1A POLR2J2 TNFAIP1 CLTA RTF1 GABARAPL1 RAP2C GSTK1 RPL28 PNRC1 MACROH2A1 ERG SLC46A3 SPR HYOU1 COX20 STT3A KHNYN ACLY ABCB10 TPT1 KMT5C PML ILF3 ACAT2 PTP4A2 TPPP RCHY1 TCEA3 CDC42 TMEM131 SCD EMSY NELFCD RPS27 NDFIP2 YWHAH EIF4A1 PLPP3 CEPT1 APOC3 SUPT20H RANBP2 YWHAB TIMM10 LARP1 NDUFA11 HSPA4 MRPS15 UBR4 HDLBP FMR1 LBP PPP1R15B HEXA TPM1 DNAJC3 REPIN1 MGST1 ZNF638 RPS27L NR1I3 MGAT2 PARP12 DBI UBR3 PI4KB FBXO21 MGAT4B LEPROTL1 RTP4 SLPI PNMA1 PSME1 MRPL53 KIAA0232 PTGR3 PIK3C2A ABHD6 UNC50 COX7C GTPBP1 SPTSSA AKR1C4 MTCH1 NDUFB11 HLA-A EDNRB ZFYVE26 CAPZA1 NDUFB8 SHMT1 PPIA UQCR10 AGXT AR SRGN TAMALIN GHITM RPL27 UCHL3 EML2 ASGR1 YAP1 RNF10 ZNHIT1 NDUFA5 NR3C1 MRPL13 PPT1 HLA-G PHF20L1 CYP2A6 GPAM PURA IKZF4 RNF145 PRODH2 YIPF5 C7 FGG C11orf58 TSPAN6 DCXR RBM4 TMED2 HBS1L FGA UQCC2 TMT1B ZEB2 CCDC90B RPL24 RRM1 GTF3C6 ADGRL2 PCMT1 IDH3G LAMP1 PSMB4 MTMR12 CFH GNAI3 SRRM1 TENT4B MCFD2 DNMBP SULT1C4 EIF4E MIER1 CHTOP WDR83OS MYO5B ARF6 HAMP MPPE1 ARHGAP29 QKI SS18 MYH10 ATP5F1D INHBC POLR1D VCP GALM UBE2L3 EIF6 ETNK1 FBXO44 SEC23A ACY1 ZBTB38 FASTKD2 PSMA3 CREBBP UTRN IGF1 ARMCX1 NPEPL1 PLPBP ATF2 ECHS1 MLLT10 ARAF STAU1 SMO NDUFS8 H2AJ USP1 GNAQ WDR45 EIF2S1 TMEM167A RRAS2 STAG2 ISCA1 PLA2G4C LRATD2 VTI1B SLC30A1 MTREX KDELR2 PSMB1 PLA2G2A SAR1A NFAT5 CELF3 RIC8B KLHL28 SMARCA1 OTUD7B LPGAT1 RAPGEF2 HUWE1 TLE5 RNF13 MRPS18A RPS6KA3 GOSR2 UBE2G1 RPS12 XBP1 MAT2B STRN3 ERGIC2 ZFP36L1 CHD1 TPM3 CCNDBP1 ABHD16A PSMG1 NAA25 ENY2 MACF1 LYVE1 MED1 COPS3 LACTB2 RAPH1 CELF1 DDX5 CBX1 COPS2 PRIMPOL PON2 ROMO1 PIGF IGF2 COPS4 KLF3 CYP3A4 ZNF776 ELP5 EED SMARCA5 RPL12 PRPF3 SP110 NDUFB10 PNKD SF3A1 TIGD2 LUC7L CALM3 DENND4C RINT1 EIF1 METTL18 MRPL16 SRP19 KRT85 PSMB8 PHF1 ABCE1 VEZF1 PLG CALD1 GOLGA4 CD9 INTS8 PSMB7 MYL6 ETF1 BICD2 FXYD1 CDC26 SELENBP1
Column: 1743-422X-6-20-S7.xls-virm_liver_notblood_re-Unnamed_2
Caption: blood for the virulently-infected monkeys (Figure 1; Additional Files 2, 3, 4, 5, 6, **7**)  Additional File 7Lists genes from the Venn diagram of Figure 1in the form of 1722 probe sets. "Vir" means they were expressed in the viremic stage (day 4–7) in liver, but not in blood  Click here for file

Genes (29): F2 SERPING1 F11 KLKB1 TFPI C1QC C8G C1QB C4BPB C1S FGB C5 A2M F10 CFH C7 C1R C6 PLG F5 MBL2 MASP2 FGG SERPINA1 FGA MCFD2 MASP1 CD46 SERPINC1
Column: 1743-422X-6-20.nxml--Unnamed_1
Caption: of triglycerides in fat cells since several lipases and beta-oxidation enzymes were up-regulated (Table **7**)  Expression of genes involved with complement and coagulation cascades in LCMV-WE-infected macaque liverSymbolA2MC1QBC1QCC1RC1SC4A/C4BC4BPBC5C6C7C8GCD46CFHF2F5F10F11FGAFGBFGGLPA/PLGKLKB1MASP1MASP2MBL2MCFD2PLGSERPINA1SERPINC1SERPING1TFPI

Paper: PMC2657139 (part 2 of 3)
